Paper: PMC7118283
Source: Rummagene, which extracts columns of genes from supplementary tables. Genes are given as human symbols even where the study used another organism, and not in the table's order.

Column: main.nxml--Human_gene_name
Genes (14): SLC16A4 SLC16A1 SLC16A8 SLC16A14 SLC16A3 SLC16A5 SLC16A13 SLC16A7 SLC16A9 SLC16A11 SLC16A12 SLC16A6 SLC16A2 SLC16A10
